Paper: PMC9121778
Gene lists read by software from the paper's tables and supplementary files (Rummagene). Names were converted to human gene symbols, whatever the organism studied; row order is not kept.

Column: fonc-12-876758.nxml--Unnamed_0
Caption: in T-cell malignancies together with advantages and disadvantages of their use are summarized in **Table 2**  Selected antigens used to target T-cell malignancies with the main dis/advantages of their usePan-T-cell antigensCD2CD3CD5CD7Antigens with restricted expressionCD4CD30TRBC1 TRBC2CCR4CD70CD147
Genes (8): BSG CCR4 CD2 CD4 CD5 CD7 CD70 TNFRSF8
